Paper: PMC9699749
Gene lists read by software from the paper's tables and supplementary files (Rummagene). Names were converted to human gene symbols, whatever the organism studied; row order is not kept.

Column: aging-14-204369-s003.xlsx-Sheet1-Unnamed_1
Caption: identified for 4 active compounds (linarin, lucidumoside D, lucidusculine, and olitoriside) (Figure 4A and **Supplementary File 3**)
Genes (185): PRKCA, CA2, MPO, MAOB, COL1A1, AKT1, IL10, BCL2, F7, MET, HAS2, ADRB2, GSTM2, RXRA, NOS2, VCAM1, MMP2, PTGS1, MGAM, CCNA2, ERBB2, APP, CD40LG, MYC, MMP9, CDK2, FASN, GSTM1, PPARG, IKBKB, PTEN, F3, PTPN2, ACAA2, XIAP, RASA1, HSF1, CTSD, MAPK1, ACHE, TP53, ELK1, ESR2, HSPA5, KCNH2, CXCL10, SOD1, IL2, BCL2L1, STAT1, NFKBIA, CASP3, FOS, DPP4, ERBB3, SULT1E1, CALM3, NOS3, GJA1, BMP2, NUF2, PTGES, TOP1, GDNF, DPEP1, COL3A1, CYP1A1, E2F2, ABCG2, NR1I3, SPP1, IL1A, RB1, NQO1, CDK4, IFNG, PCOLCE, CAT, NPEPPS, CXCL8, PLAT, CLDN4, PDE3A, PON1, ICAM1, HERC5, HMOX1, IGFBP3, CASP8, PPARA, PARP1, CXCL11, ESR1, ACP3, PPARD, CRP, RASSF1, EGF, CCL2, BIRC5, RUNX2, CYP1B1, WNT5A, PRSS1, RAF1, CHUK, ODC1, POLD1, ALOX5, MDM2, MAPK3, MMP1, RELA, AHSA1, E2F1, CDKN2A, MCL1, EGFR, DCAF5, IL6, INSR, EIF6, PRKCB, CHEK2, PLAU, AR, NCOA2, PTGS2, PSMD3, AKR1B1, RUNX1T1, SELE, IL1B, TGFB1, TYR, IRF1, HIF1A, IL4, HSPB1, TOP2A, CYP19A1, PCNA, NCF1, CXCL2, BAX, NR1I2, GABRA1, CAV1, CHEK1, PTGER3, SERPINE1, CASP7, HK2, SLC2A4, NFE2L2, CCND1, GSK3B, CYP3A4, NKX3-1, ACACA, IGF2, POR, NCOA1, VEGFA, CCNB1, XDH, DUOX2, TNF, ADCY2, THBD, CYP1A2, DIO1, SCN5A, AHR, PIM1, MAPK14, CDK1, JUN, SOD3, CDKN1A, MMP3, FASLG, GSTP1, CBR1, CASP9

Column: aging-14-204369-s003.xlsx-Sheet1-Unnamed_2
Caption: identified for 4 active compounds (linarin, lucidumoside D, lucidusculine, and olitoriside) (Figure 4A and **Supplementary File 3**)
Genes (203): PTGS2, PLAU, NQO2, AKR1C2, GPR35, BCL2, F2, DNMT1, KLK1, AHR, PLA2G1B, MAP3K8, ACHE, APP, PLA2G10, TYR, AKR1C4, CYP1B1, SLC6A2, KLK2, IGF1R, KCNMA1, LYN, FGR, CDC7, TOP2A, EGFR, MYLK, AKR1C3, AKR1B1, SRC, PLAT, FLT3, MPO, MGAM, PIK3CG, CES2, PFKFB3, ALOX5, PLA2G2A, HTR2C, F3, NFKB1, BRAF, PON1, CTSB, PLK1, MPG, CA4, IGFBP2, FUT4, HTR2A, TNF, GRK6, CES1, CA1, PIK3R1, FFAR1, MMP2, CYP19A1, PLK4, SNCA, GSR, TOP1, ADORA2A, CBR1, PARP1, WEE1, ERBB2, MMP3, MMP13, IGFBP5, ESR1, SYK, AKR1A1, DUSP3, CDK1, MMP12, ST3GAL3, FLT4, CA9, HSD17B2, SHBG, IL2, AKR1B10, DAPK1, PPARG, TERT, NOX4, SQLE, ALOX12, CLK1, FGFR1, XDH, F10, IGFBP1, STAT1, TAS2R31, MMP9, STS, CAMK2B, DYRK1A, GLO1, HSD17B14, INSR, CD38, PLG, CA13, CA5B, CA5A, ABCG2, PKN1, AURKA, KIT, RXRA, ABCB1, LCK, ARG1, PIM1, IGFBP6, APEX1, CA7, GRM5, POLB, SLC22A12, PPARA, IGFBP3, AXL, MCL1, PDGFRB, PYGL, YWHAG, TBXAS1, ESRRA, BACE1, CA6, ERN1, CDK2, GRM2, TNKS, KDR, FEN1, ODC1, PTPRS, PTK2, GSK3B, NEK6, AKR1C1, CFTR, EDNRA, AR, IGFBP4, MET, TEK, AMY1A, TNKS2, MAOA, CA3, AURKB, CA14, ALOX15, AKT1, FASN, TTR, ADORA3, VCP, AVPR2, TLR9, HIF1A, CDC25B, CSNK2A1, ALK, ABCC1, CA2, MAOB, NAE1, KCNA3, NEK2, MAPT, PTGS1, DYRK1B, FUT7, NUAK1, CA12, ESR2, PLA2G5, HSPA1A, MIF, SLC5A2, OPRD1, CHRNA7, CXCR1, ESRRB, ADORA1, DRD4, HSD17B1, ALDH2, PTPN1, SERPINE1, KDM4E, KCNA5, CDK6, EPHB4

Column: aging-14-204369-s003.xlsx-Sheet1-Unnamed_8
Caption: identified for 4 active compounds (linarin, lucidumoside D, lucidusculine, and olitoriside) (Figure 4A and **Supplementary File 3**)
Genes (225): MAPK3, ALOX5, CHRM2, NOS3, IL6, PGR, DPEP1, CDKN1A, CDK4, MAOB, CALM3, RASSF1, SOD3, HMOX1, SLC2A4, CASP3, ACHE, SOD1, AHSA1, PRKCA, APOB, VEGFA, NFE2L2, MMP10, PTGS2, MPO, HSPB1, IL4, HAS2, POR, PRKCB, PTPN6, HIF1A, NFKBIA, KCNH2, CASP7, TGFB1, ACP3, MAPK1, MDM2, RUNX2, PTPN1, MAP2, NR1I2, CHRNA2, GSK3B, PCNA, AKR1B1, CXCL2, CAV1, PLAU, CLDN4, PLAT, PTGES, CAT, OPRM1, E2F1, CHRM1, ATF2, RXRA, SLPI, LITAF, CDK1, CHRNA7, MAPK8IP2, STAT1, FASLG, GJA1, PON1, PDE3A, ICAM1, GSTM2, GSTP1, PARP1, MYC, PIM1, CDK6, CSF2, TOP2A, CXCL11, RB1, CCND2, IFNG, F7, HSF1, FOS, STAT3, CYP1A1, ERBB3, ERBB2, CYP1A2, CA2, CHUK, XIAP, RELA, NOS2, NQO1, ENPP7, CCNA2, CYP1B1, CHEK2, AHR, MMP9, PPARG, DPP4, MAPK8, AKR1C3, MMP2, CHRM4, ADCY2, PECAM1, NCOA2, GSTM1, XDH, MMP1, PTGS1, NKX3-1, ADRB2, CXCL10, CREB1, IL1B, CHRM3, CHEK1, TP53, VCAM1, IL1A, POLD1, MAPK8IP1, HSPA5, IGF2, RASA1, AMY2A, CASP9, PRSS1, CDKN2A, CRP, SLC6A4, ESR1, CXCL8, PTGER3, FGF2, COL1A1, MAPK14, DIO1, CASP1, IL10, INPPL1, PCOLCE, DCAF5, MMP3, CCND1, CCNB1, PTEN, BCL2, EIF6, TNF, ABCG2, PPARD, CDK2, EGF, MTTP, F3, NR3C2, PPP3CA, DUOX2, NR3C1, HK2, GAP43, NR1I3, BMP2, ODC1, CYP3A4, CTSD, IGFBP3, SPP1, MET, INSR, JUN, DRD1, PSMD3, SRC, THBD, ACACA, IL2, NUF2, TOP1, TYR, PKIA, CTSB, MCL1, AKT1, HERC5, BCL2L1, SELE, AR, CASP8, RUNX1T1, CD40LG, NCF1, ADRA1D, SERPINE1, APP, COL3A1, IRF1, IKBKB, E2F2, NPEPPS, SULT1E1, SLC6A2, ACAA2, EGFR, ADRA1B, MGAM, BAX, ELK1, BIRC5, FASN, GABRA1, PRKCG, ESR2, PPARA, DGAT2, RAF1, CCL2, SCN5A

Column: aging-14-204369-s003.xlsx-Sheet1-Unnamed_9
Caption: identified for 4 active compounds (linarin, lucidumoside D, lucidusculine, and olitoriside) (Figure 4A and **Supplementary File 3**)
Genes (200): PPARG, MMP12, PPARD, PTGER4, FAAH, PRKCH, FDFT1, PFKFB3, MMP9, PTPN2, GSK3B, AKR1C4, GRIK1, PTPN11, MPO, KDR, PLA2G2A, NEK2, SERPINA6, AURKB, ARG1, ALOX5, KDM4E, VDR, ABCG2, HSD11B1, PGR, APEX1, DRD4, SLC22A12, MAOB, APP, MMP3, PYGL, PKN1, MPG, SLC6A4, TTR, PTPN1, ALK, CA9, TNKS, SQLE, CES1, MAOA, NPC1L1, SLC6A2, FLT3, CSNK2A1, NR3C2, AKR1C3, CDK2, TYR, ALOX15, AKR1B1, RORC, DRD2, NR3C1, EPHA2, PLG, PIK3R1, PTPRS, CYP51A1, SRD5A2, CXCR1, IGF1R, TOP1, CYP1B1, SIGMAR1, CTRC, PRSS1, CTSD, PTPRF, FABP1, HMGCR, NR1I3, ACP1, INSR, DHCR7, EPAS1, PLA2G1B, MET, CA1, EGFR, ATP12A, AKR1A1, ADORA3, PTPN6, PREP, ALOX12, LTB4R, SYK, CNR1, ADORA2A, CYP2C19, PARP1, GRK6, NOS2, SLC22A6, ESRRA, SHBG, ABCC1, MYLK, F2, CYP17A1, AKR1C2, TOP2A, CDK1, AKR1C1, SLC10A2, CA13, GLO1, NR1H4, PTGS2, MAPT, PTGER2, CES2, GRIK2, AKT1, CDK6, GLRA1, PTGIR, MMP2, FABP3, FABP4, DAPK1, TAS2R31, CDC25B, NR1H3, PDE4D, CBR1, NEK6, HSD17B2, PTGER1, HSD17B1, MAPK3, XDH, CDC25A, CA2, CA12, TERT, CA7, SCD, CDC25C, NUAK1, PTGS1, SHH, PPARA, PTK2, GPBAR1, CAMK2B, CD38, ADORA1, PTGES, IL2, CFTR, CA3, AXL, IDO1, HSD17B3, GPR35, FABP5, AKR1B10, MMP13, AR, CA4, TNKS2, BCHE, NR1H2, AHR, CA5A, SLC6A3, G6PD, FFAR1, RORA, UGT2B7, ESR1, CA6, CD81, AMY1A, SRC, PLK1, HSF1, PIK3CG, ACHE, ESR2, HSD11B2, AVPR2, STS, TRPV1, POLB, NR1I2, CHRM2, PIM1, NOX4, CA14, SREBF2, CYP19A1, ABCB1, BACE1

Column: aging-14-204369-s005.xlsx-Sheet1-Unnamed_1
Caption: senescence-induced genes and 121 cellular senescence-inhibited genes from the cellular senescence gene database CellAge (**Supplementary File 5**)
Genes (271): RB1, NDRG1, RNASEL, ENDOG, NEK1, MAPKAPK5, ACLY, HK3, SP1, TNFSF15, TOP1, CDK4, CCND1, CEBPB, FBXO31, PDIK1L, XAF1, BLVRA, PATZ1, STAT5B, GNG11, LATS1, SMURF2, VENTX, SGK1, DUSP16, PRKCD, MAPK14, ATM, PAK4, TGFB1I1, IL1A, PIM1, ARPC1B, SMARCB1, SFN, CIP2A, DPY30, TP53, MCL1, ADCK5, TFAP4, STK32C, EHF, ATF7IP, ITGB4, SENP7, TERF2, ID1, MAPK12, PPM1B, SENP1, HSPA5, HSPB2, NADK, SERPINE1, NOX4, ASPH, NEK4, MAGEA2, PIAS4, ITSN2, YAP1, MAP4K1, G6PD, DHX9, SRSF1, ETS2, WRN, KL, TP63, MATK, CAVIN1, PKM, MECP2, BMI1, CTNNAL1, MAP2K7, TRIM28, EZH2, BLK, OTX2, FASTK, CDKN2B, WNT2, PRPF19, PLA2R1, NEK6, HIVEP1, MAD2L1, TBX2, CDKN1A, RUNX1, MAGOHB, TMSB4X, SMARCA4, POU5F1, SORBS2, CDK2AP1, BCL6, AXL, NOTCH3, RPS6KA6, MAGOH, CXCL1, ID4, BAG3, ING2, TRPM8, PCGF2, DLX2, FOXM1, MAP2K1, CDKN2AIP, BRCA1, NFE2L2, HJURP, MORC3, DDB2, MXD4, E2F1, HDAC4, IGFBP1, MYC, HRAS, SOX2, MMP9, IFNG, TNFSF13, BHLHE40, MAST1, CHEK1, PDCD10, SOX5, ALOX15B, PBRM1, DUSP3, PDPK1, EWSR1, PRMT6, PML, ING1, RAF1, CBX7, MCRS1, GAPDH, SENP2, SLC13A3, DGCR8, ZFP36, ITPKB, MOB3A, TLR3, ZNF148, RAD21, LIMA1, MAP3K7, CKB, SIX1, TXNIP, HDAC1, FOXO3, PMVK, AAK1, P3H1, HMGB1, CPEB1, TXN, NINJ1, ETS1, SIK1, ASF1A, SIRT1, MAP2K6, SPOP, TACC3, PIK3R5, CDKN2A, IGFBP3, CDKN1B, VEGFA, RSL1D1, CENPA, FXR1, SMG1, SELENOH, POT1, PEBP1, YPEL3, IRF3, TPR, SIRT6, KCNJ12, NUAK1, SREBF1, GATA4, BTG3, CDKN1C, CSNK2A1, NANOG, IGFBP5, ZMAT3, PPM1D, RBX1, CXCL8, MYLK, BRAF, SOCS1, PSMB5, EPHA3, DEK, GRK6, USP1, SRC, AGT, LGALS3, AKT1, PEX19, ERRFI1, MAP3K6, SOD1, IRF7, AKR1B1, ITPK1, RUVBL2, AR, SLC16A7, MAP2K2, UBTD1, STK40, KDM5B, PDZD2, HEPACAM, CDK1, SYK, WT1, AURKA, PROX1, MAP2K3, CCN1, PNPT1, PRKCH, TERT, TYK2, CBX8, CAV1, SIN3B, WNT16, GKN1, RBP2, PSMD14, NTN4, WWP1, FOS, GLB1, TFDP1, DHCR24, CDK6, PTTG1, SNAI1, SPIN1, MVK, IGFBP6, LIMK1, IRF5, MDH1, CDK18, CSNK1A1, ABI3, SUPT5H, BRD7

Column: aging-14-204369-s001.xlsx-Sheet1-Unnamed_4
Caption: genes were downregulated in cancerous tissues compared with noncancerous liver tissues (Figure 2A and **Supplementary File 1**)
Genes (1112): TUFT1, PLPP3, MFAP4, CARD10, RETREG1, SHARPIN, PLAC8, AFM, P2RY12, FTCD, NAMPT, CKAP4, NCAPH, PES1, WDHD1, TSLP, ALDH8A1, NGFR, ABCA6, RCAN1, HSD17B6, BCHE, IGSF3, CSE1L, SLC1A2, SKA1, HSD11B1, KIF11, ZIC2, SLC3A1, FMO2, STEAP3, ZNF764, TOMM22, ECHDC2, GPD1, ACMSD, TFRC, ACKR5, SLC28A1, SIAE, SAC3D1, PIGC, GLA, FDPS, MT1HL1, CEP55, LOXL2, PCK1, SPIC, RECQL4, MCM8, FOSB, KIF18B, SDS, PKHD1, PLCE1, MPZL1, LYPD1, EHD3, RAN, MBL2, SLC25A39, USP14, DEPDC1, HP, VSIG4, ECE2, TP53BP2, SAE1, ANLN, APOA1, NRXN3, MRPS21, FXYD6, KIF23, BEND3, MMP11, SPC24, DEPDC7, BMP2, TET1, NPY1R, INCENP, BDH2, TUBG1, MRGPRF, EMX2, POU2AF3, NTF3, SSR2, COL15A1, PTPRD, HBB, MPDZ, TUBB2A, RBM24, MED30, CYP2C9, EFNA3, APCS, KIF20A, CYP2B6, TAFA4, DCAF13, GABRG2, THRSP, HGD, PPP1R3B, PIK3R2, CDC37L1, CBR4, PDCD2L, SERPINA4, SNRPD1, DDX39A, CNTN4, ADAMTSL3, ZC2HC1A, LDB2, CTH, TMT1B, TFR2, ABCB11, NEK2, POLR3A, NR4A1, CNTN3, ECRG4, BUB1B, ELF3, F9, TK1, ESM1, ELAVL4, UBR5, FMO3, WSB2, PIK3CD, GREM2, CLEC1B, TFPI2, TPX2, IVD, ANG, SULT1C2, DOK6, LAPTM4B, FBP1, MASP2, CYP39A1, VPS72, CKAP2L, PGP, MRPS23, ATAD2, DTX1, HK3, TBCB, SQLE, MT1H, SMIM24, ZNF529, BEX2, MASP1, CCR8, CEP250, NUP205, STMN1, NDRG3, NME1, MT2A, PITPNM3, CAP2, VIPR1, C9, TIMELESS, MAD2L1, C11orf96, ZNF165, SLC4A4, INAVA, SMC4, P3H2, NUDCD1, NHERF2, DIAPH3, MS4A6A, PPBP, YWHAZ, ADGRL3, CKAP2, NUF2, CHST4, ZGPAT, TRIP13, CD69, CYP3A4, RRP9, CENPI, GNMT, ZMAT1, DARS2, OGDHL, SCN7A, TKFC, AQP9, RIPOR3, CDCA3, HRG, DNMT3A, AURKB, PRKCD, DBNDD1, UNK, CCL21, RHBDL1, C5orf34, BLMH, CCNE2, IYD, NREP, GLS2, ADORA3, GNAZ, ADGRG7, ASPM, CDC6, CDC25C, TOMM40L, GNAO1, GDF2, IVL, OIP5, TCIM, ACSL4, AGXT, TTR, SERPINI2, MKI67, CD5L, CDC45, FYN, SIGIRR, EXPH5, GMPS, MPV17, LAMC1, SLC38A12, CCDC3, ANK3, IARS1, RNF8, ADAMTS13, NCAPG2, RSPO3, TOP2A, SMPD3, GCDH, PPIL1, ADH1B, PON3, CHST7, SYTL5, ANKRD55, IGF2BP2, ABCA8, POLQ, NKX6-3, ZWINT, TUBB4B, CXCL2, SEC14L2, PCNA, C7, CDA, PABPC3, PSRC1, CFHR3, SLBP, MXD3, RPL8, PCDH9, RIPK2, CYP2J2, STKLD1, LEAP2, TRAM1L1, GJC1, KPNA2, SLCO1B3, PGLYRP2, MAB21L4, PCOLCE, DNAJC9, SLC6A8, KNTC1, SELE, MFSD2A, SLC7A2, CENPW, G6PD, OXTR, CABLES2, UTP6, SOX12, KIFC1, SMAD6, PROZ, FNDC4, NAAA, SLC27A2, ITGA9, TMEM47, EPHA4, ETS2, SNRPE, SGCE, CPEB3, TAF1A, CKS2, PTGS2, ADH1C, CD14, FIGNL1, PGM1, MCC, HGFAC, PRKAA2, ACADS, FABP5, ANGPTL3, SLC46A3, SIGLEC11, CDCA7, LPA, MCM5, LRRC1, SORT1, HMMR, ORC6, IL33, IRAK1, SACK1D, MYOT, BCO2, S100A10, HERC5, ZNF600, OR13C4, TSHB, AGXT2, GPC3, PRC1, RRM2, ACE2, APOA5, ALPL, TPPP2, CCNB2, SRM, SEC14L3, PEMT, NDRG1, TMEM147, KRT16, GPATCH4, ECM2, NCAPD2, SHBG, EDIL3, SIX4, NEU1, ALDH2, FETUB, AVPR1A, CNGA1, ADH1A, CDCA7L, ZFP82, CHEK1, KMO, CES2, COLEC11, NDST3, LMNB2, CETP, ADCY1, BYSL, DCXR, CLEC4M, KLKB1, ESR1, TKT, ZBED8, MSH2, TMEM198, TMED3, NSD2, DNASE1L3, GCNT3, RABIF, CD163, FOXM1, NHSL3, PDRG1, PGAP4, RGS5, SMKR1, HPR, LCAT, CD320, SLC39A4, CENPM, PLVAP, MCM3, OIT3, NPW, ACACA, NT5M, DLGAP5, SCNN1A, NPC1, GABARAPL1, LIG1, MTA3, CYP8B1, TRPM8, CDH19, DBH, UGT2B28, TENM1, ZNF813, PTPRB, CABYR, AKR1D1, ZNF260, SEMA6D, SVEP1, ZNF883, PGM5, UPK3A, MARCO, PDGFRA, DNAJC2, AKR7A3, RTP3, TACSTD2, METTL21A, TACC3, NAA40, MUC13, STARD5, NUSAP1, ZNF530, IGF2BP3, SALL4, STRBP, NEIL3, GAL3ST1, SNRPB, GPSM2, IGFBP4, SPC25, MSTO1, ZNF567, SANBR, RRS1, SBSN, APOF, TRIM71, DTNA, MDK, ACSL1, MELK, THY1, BBOX1, ABI3BP, SOAT2, ITIH3, CNOT11, ANKS6, TRIM59, PLG, BIRC5, MRAP2, PDE2A, DSN1, GPM6A, KDM8, DCN, ILF2, MST1, GGT5, PHYHD1, GARIN1B, UGT2B15, CDC20, CLGN, MIF, TBC1D16, UHRF1, RND3, ACADL, IGF1, RCL1, ZSWIM5, GSTZ1, HPX, C8A, EGR2, GYS2, ALYREF, CHTF18, KHDC4, F11, SKAP1, PRAM1, MOGAT1, HAAO, HS6ST2, HOGA1, GNE, PBK, OSR2, WFDC1, TBC1D31, MAN1C1, CYP4F11, DEPDC1B, CDK4, EDNRB, BRPF3, CP, FLVCR1, PRMT3, NVL, CENPQ, RFC3, SLC16A4, GABRP, TCF21, BARD1, CSAD, CDK16, KRTCAP2, ZNF320, EPHX2, CYP2A7, HAO1, MCM2, ZFP69B, HPGD, CXCL12, EEF1E1, JPT1, F2, RASL12, PON1, ZG16, KIF4A, TMEM45A, MACROH2A2, DPT, KIF18A, SATB1, GDPD1, POMK, UBA2, TIMD4, GPD2, ZFPM2, LECT2, CIB2, PAMR1, SLC22A7, CCNA2, CENPH, FLAD1, POLE2, MT1F, CES4A, DBN1, PLIN4, CXCL14, TTC39B, PFKFB1, EPHA3, SAMD5, NOL7, ACLY, PEG10, AASS, PLCB1, PAFAH1B3, H2AZ1, NLE1, ITLN1, SLITRK4, SRD5A2, TMEM98, ADH4, AURKA, POLR1G, KLF4, CYP4A11, EIF5A2, POGK, FEN1, ECT2, KCNN2, AMDHD1, SMYD3, FAAH, S100A12, CENPU, TTC13, MAPK13, PSMC4, CEP72, BRIP1, PCLAF, PTGER2, MYO5C, GNAL, ECM1, SF3B4, IDO2, CCDC134, E2F8, GAS1, CCNB1, GNPAT, EIF3H, TMEM237, TYMS, CD1D, CYP4V2, CDKN3, NR3C2, ASPA, TUBB2B, SASS6, FCN2, ZMYND12, PLAGL2, ZNF706, FHL3, DIRAS3, SPP2, ZFP36, RAD54L, ENG, IER2, PARPBP, COA6, SLC25A37, ANGPTL1, SULT1A2, GOT1, ANKRD27, TMEM266, NDC80, PDE7B, ARID3A, ITIH1, MYCT1, RAMP3, PLCXD3, NDUFS6, NANOS1, ALDOB, DYM, ZNF681, CAVIN2, GTF2IRD1, IFITM1, SLITRK6, ZNF865, TRIM16, PDK4, PRCC, AATF, TTC36, CYP26A1, JUNB, ZNF835, STIL, DMGDH, AKR1C3, RDH16, ENAH, ZNF581, ECHDC3, CYP4F2, HSPB1, PCK2, NPR3, XDH, MRPL9, NUP37, CLIC1, SNRPC, CLTRN, GAS2L3, CDK1, DBF4, FOS, MMRN1, GBA3, CDHR5, BHMT, C1RL, P2RY13, CTSO, CCDC137, HEATR1, MOGAT2, CPNE1, HAL, KCNK5, TUBE1, TSACC, RBP5, ZC3H3, TRAF2, HELLS, LRRC69, PZP, C8orf33, RBM42, ZNF74, SYNE1, KAZN, FADS2, KNSTRN, MT1G, TMEM106C, COMP, UPB1, BCAT1, MAT1A, SPAG5, SLC27A5, CTHRC1, AGBL3, ASPG, ISX, SERPINA10, SLC37A4, MT1M, CTNNA3, STXBP6, ADGRE1, CYP1A2, GNA14, TEK, C8B, SPATA18, SLC16A2, INMT, CCN1, PKN1, ST3GAL6, GPLD1, FXYD1, ALDH6A1, NUP155, GINS2, LIN9, DSCC1, ETNPPL, CCBE1, FANCI, GCH1, MRC1, NAXE, UXS1, EMILIN1, ZNF468, EME1, PITX2, UBE2C, TAT, C6, SORL1, FAM81A, LSM4, CDCA5, AQP4, BGN, ADSL, ZNF792, BOLA3, TBXT, B4GALT3, EHMT2, BCKDHB, DVL3, SRPK1, ABCC9, GPATCH1, CD300A, SULT1A1, MME, EXO1, NR1I2, TIGD1, MEA1, TNS2, A1BG, GCGR, C1R, POLR3C, PAQR4, ENTREP3, AACS, RFC4, SERPING1, CCT5, GDF15, RGN, CCDC169, GRAMD1C, F12, CACYBP, COPA, CLRN3, HMGA1, COLEC10, CUX2, CLDN10, WDR4, ACSM5, ASS1, CD24, NEDD4L, HJURP, UBE2T, ACAT1, MASTL, CYP2C8, ADRA1A, FOXP2, SLC38A4, PRIM1, KIF2C, LPL, CXCR2, ARG1, MATR3, CD160, PLK1, LY6E, PXMP2, SLC25A47, PLXNC1, ZNF711, SLC13A5, SNRPA, TIAM1, LHX2, COL4A3, BUB1, PVALB, NTAQ1, ZNF492, KIF15, CYBRD1, C1S, F8, ATIC, SPINK1, HS3ST3A1, JCHAIN, STEAP4, MCM4, ASF1B, TMEM65, CIDEB, HGF, LYRM4, ZNF614, CENPL, FAT4, AAAS, B3GNT5, CCNB3, CD4, TRIM24, ABCA9, BLM, ITIH4, DEK, RUSC1, SPATC1L, KLRB1, ANO1, RAPGEFL1, FCGR2B, CAD, PRIM2, CNDP1, MMP9, CCR6, AOX1, RIDA, ADH6, DTL, PIMREG, H2AX, CKAP5, CLEC4G, THBS4, CYP1A1, CPED1, ASNS, TROAP, SRPX, GMNC, CYP2A6, VPS45, H3C2, BRCA2, PTTG1, NOSTRIN, FCN3, GMNN, NAT2, GLYAT, LRRK2, ROBO1, CCL19, TTK, CYP3A43, SGO2, CRYAA, RUNDC3B, NR2C2AP, ST6GAL2, SLC1A1, ENPEP, ANXA10, HPD, CTNND2, ACSM3, CDT1, DACH1, HAMP, MCRS1, NUDT6, ATP1A4, GZMK, UBE2Q1, KIF14, CDCA2, MAMDC2, BMPER, PEA15, IGDCC4, IGF2BP1, RACGAP1, ZNF385B, EIF2S3, MT1E, CDHR2, CENPE, HMGB3, ALKAL2, TSC22D3, LYVE1, LIFR, DNALI1, ANTXR2, C1QTNF1, PSMD4, MMP12, LDHD, MSRA, PDZD11, LINGO1, GINS1, ZFP1, SCRIB, EFNA4, MYBL2, AZGP1, PTPRN2, TMEM201, ANGPTL6, DNAJC22, CCDC34, AR, TCF19, CFP, ALX3, NR0B2, ENTPD6, PIK3C2G, NCAPG, AJUBA, AADAT, RAB17, MYRIP, HSP90AB1, PBLD, SLCO1B1, CA2, HHIP, MT1X, CDH13, CCL23, FANCD2, OLFM1, SKA3, IMPDH2, SMG5, CDCA8, TRMU, MUC6, GRHPR, TDO2, COXFA4L3, ENO3, SMC2, FOXK2, ATP9A, CRHBP, REEP6, ACAA1, H2BC15, NR4A2, DLG5, AXL, CFHR4, RAD51AP1, B3GALNT2, STAB2, SUV39H2, PTH1R, POLA2, ORC1, HDAC11, CHD1L, RAB11FIP4, NFYA, HAO2, RMI2, CKS1B, UBAP2L, VRK1, H3C8, IGFBP3, PPP1R9A, TDRKH, ETFDH, PNPLA7, UBE2S, RAD51, CEP131, P3H4, OVOL1, ACACB, EPPK1, FANCE, ART4, FAM222A, SETDB1, LMNB1, ABAT, SLC25A18, ACAA2, IGFALS, ADAMTSL2, UBQLN4, CENPK, EZH2, KBTBD11, MTFR2, OPTC, EGR1, FBL, APLNR, GPT2, FEZ1, HSF1, PPM1K, MCM6, ZNF79, TIMM50, RNASEH2A, CNIH4, MEP1A, FAM13A, SLC10A1, KCND3, SLC22A1, CENPF, NT5DC2, MND1, SHCBP1, GPT, TREM2, CPD, RBMS3, TMEM100, GHR, SALL2, TARBP1, ADRA1B, RNF125, BAAT
